Source: Rummagene, which extracts columns of genes from supplementary tables. Genes are given as human symbols even where the study used another organism, and not in the table's order.

Genes (6): ATG12, ISG15, NEDD8, UBD, UBL3, UFM1
Column: molecules-28-01337.nxml--UBL_Proteins
Caption: UBL modification in tumor occurrence and development is receiving a lot of attention [8,9,10] (**Table 1**)  UBL proteins and their functionsUBA5SAE1,SAE2UBA7NAE1-ATG7UBA6

Genes (5): ATG7, NAE1, UBA5, UBA6, UBA7
Column: molecules-28-01337.nxml--E1
Caption: UBL modification in tumor occurrence and development is receiving a lot of attention [8,9,10] (**Table 1**)  UBL proteins and their functionsUBA5SAE1,SAE2UBA7NAE1-ATG7UBA6

Paper: PMC9918931
